Paper: PMC7891813 (part 3 of 3)
Gene lists read by software from the paper's tables and supplementary files (Rummagene). Names were converted to human gene symbols, whatever the organism studied; row order is not kept.

Column: deaa335_supplementary_table_s1.xlsx-Table_S1-Unnamed_2
Caption: In this study, a total of 2461 proteins were identified in FF from hSAF (**Supplementary Table SI**)  Click here for additional data file
Genes (2144): A1BG, A2M, A2ML1, AAMDC, AARS1, AASDHPPT, ABAT, ABCA1, ABCB6, ABCB9, ABCF1, ABHD14B, ABI3BP, ABRACL, ACAA2, ACAD8, ACAN, ACAT1, ACAT2, ACE, ACIN1, ACLY, ACO1, ACO2, ACOT7, ACP1, ACTA2, ACTB, ACTBL2, ACTC1, ACTG1, ACTL6A, ACTN1, ACTN2, ACTN4, ACTR1A, ACTR2, ACTR3, ACY1, ACYP1, ACYP2, ADA2, ADAMDEC1, ADAMTS13, ADAMTS5, ADAMTSL2, ADAMTSL4, ADD1, ADGRB2, ADGRF5, ADGRG2, ADGRG6, ADGRL1, ADH1B, ADH4, ADH5, ADI1, ADIPOQ, ADK, ADPRS, ADSL, ADSS2, AEBP1, AFM, AGRN, AGT, AGTPBP1, AHCY, AHNAK, AHNAK2, AHSA1, AHSG, AIFM1, AIMP1, AK1, AK2, AK9, AKAP12, AKAP9, AKR1A1, AKR1B1, AKR1C3, AKR1E2, AKR7A2, ALAD, ALB, ALCAM, ALDH16A1, ALDH1A1, ALDH2, ALDH7A1, ALDH9A1, ALDOA, ALDOB, ALDOC, ALPL, ALYREF, AMBP, AMH, AMIGO2, AMY1A, AMY2A, ANG, ANGPTL3, ANGPTL4, ANP32A, ANP32B, ANP32E, ANPEP, ANTXR1, ANTXR2, ANXA1, ANXA2, ANXA4, ANXA5, ANXA6, AOC3, AP1B1, AP2A1, AP2B1, AP2S1, APCS, APEH, APEX1, API5, APLP2, APMAP, APOA1, APOA2, APOA4, APOB, APOBEC3C, APOBEC3G, APOC1, APOC2, APOC3, APOC4, APOD, APOE, APOF, APOH, APOL1, APOL4, APOM, APP, APRT, ARCN1, ARF3, ARF4, ARF5, ARG1, ARGLU1, ARHGAP1, ARHGDIA, ARHGDIB, ARL1, ARL2BP, ARL3, ARPC1A, ARPC1B, ARPC2, ARPC3, ARPC4, ARPC5, ARSA, ART3, ART4, AS3MT, ASAH1, ASAP2, ASGR2, ASL, ASMTL, ASPRV1, ASS1, ATF6, ATF6B, ATIC, ATOX1, ATP10B, ATP1A1, ATP4A, ATP5F1A, ATP5F1B, ATP5IF1, ATP6AP1, ATP6V1E1, ATP8B4, ATRN, AXL, AZGP1, AZI2, B2M, B3GNT2, B3GNT8, B4GALT1, B4GAT1, BANF1, BASP1, BAX, BBS9, BCAM, BCAT1, BCHE, BDH2, BGN, BID, BKGD, BLMH, BLTP3A, BLVRA, BLVRB, BMP1, BMP3, BOD1L1, BPGM, BPIFA1, BPIFA2, BPIFB1, BPNT1, BPNT2, BRCC3, BRIP1, BROX, BSG, BST1, BST2, BTD, BTF3L4, BUB3, C11orf96, C16orf46, C18orf63, C1QA, C1QB, C1QBP, C1QC, C1QTNF3, C1QTNF5, C1R, C1RL, C1S, C1orf56, C2, C3, C4A, C4B, C4BPA, C4BPB, C5, C6, C6orf120, C7, C8A, C8B, C8G, C9, CA1, CA2, CA6, CAB39, CACNA2D1, CACYBP, CADM1, CALB2, CALD1, CALM1, CALML3, CALML5, CALR, CALU, CAMK2B, CAMP, CAND1, CANT1, CANX, CAP1, CAPG, CAPN1, CAPN2, CAPNS1, CAPRIN1, CAPZA1, CAPZA2, CAPZB, CARD9, CARHSP1, CASP14, CASP3, CAST, CAT, CBLL2, CBLN1, CBLN4, CBR1, CBX1, CBX3, CBX5, CCAR2, CCBE1, CCDC124, CCDC126, CCDC183, CCDC33, CCDC73, CCIN, CCL14, CCL15, CCL18, CCL21, CCN1, CCN2, CCS, CCT2, CCT3, CCT4, CCT5, CCT6A, CCT6B, CCT7, CCT8, CD109, CD14, CD163, CD248, CD27, CD300A, CD33, CD34, CD4, CD44, CD48, CD55, CD58, CD59, CD5L, CD81, CD84, CD93, CD99, CDC37, CDC42, CDC42BPB, CDC5L, CDH1, CDH11, CDH13, CDH2, CDH3, CDH5, CDH6, CDHR5, CDKL3, CDSN, CDV3, CEACAM1, CELA3B, CES1, CES2, CETP, CFB, CFD, CFDP1, CFH, CFHR1, CFHR2, CFHR3, CFHR4, CFHR5, CFI, CFL1, CFL2, CFP, CHAD, CHGA, CHGB, CHI3L1, CHID1, CHIT1, CHL1, CHORDC1, CHST14, CHST15, CHST3, CIAPIN1, CILP, CILP2, CIRBP, CKB, CKM, CKMT1A, CLBA1, CLEC11A, CLEC3B, CLEC4M, CLIC1, CLIC4, CLIC6, CLSTN1, CLSTN2, CLSTN3, CLTA, CLTC, CLU, CMBL, CMPK1, CNBP, CNDP1, CNDP2, CNN2, CNN3, CNOT8, CNPY2, CNST, CNTFR, CNTN1, CNTN3, CNTN4, COCH, COL11A1, COL12A1, COL14A1, COL15A1, COL16A1, COL18A1, COL1A1, COL1A2, COL21A1, COL3A1, COL4A1, COL4A2, COL5A1, COL5A2, COL5A3, COL6A1, COL6A2, COL6A3, COLEC10, COLEC11, COMP, COPA, COPB1, COPB2, COPG1, COPS2, COPS3, COPS5, COPS6, COPZ1, CORO1A, CORO1B, CORO1C, COTL1, CP, CPA1, CPA4, CPB2, CPM, CPN1, CPN2, CPPED1, CPQ, CPSF6, CPXM1, CPZ, CR2, CRELD1, CRHBP, CRISP3, CRK, CRKL, CRNN, CRP, CRTAC1, CRYZ, CS, CSE1L, CSF1, CSF1R, CSPG4, CSRP1, CSRP2, CST1, CST2, CST3, CST4, CST5, CST6, CSTA, CSTB, CT45A6, CTBS, CTHRC1, CTNNA1, CTSA, CTSB, CTSC, CTSD, CTSF, CTSH, CTSL, CTSS, CTSV, CTSZ, CTTN, CUL1, CUTA, CYB5A, CYCS, CYFIP2, CYP17A1, CYRIB, CZIB, DAG1, DARS1, DBH, DBI, DBNL, DCBLD1, DCD, DCN, DCPH1, DCPS, DCST2, DCTD, DCTN1, DCXR, DDAH1, DDAH2, DDB1, DDIT4L, DDT, DDX17, DDX39B, DDX3X, DDX6, DECR1, DEFA1, DEK, DENR, DFFA, DHCR24, DHX15, DHX32, DHX9, DKK3, DLD, DLK1, DMBT1, DMKN, DMXL2, DNAJA2, DNAJC8, DNAJC9, DNPEP, DNPH1, DOCK5, DPEP2, DPM3, DPP3, DPP4, DPP7, DPY19L4, DPY30, DPYSL2, DPYSL3, DPYSL4, DSC1, DSC2, DSC3, DSG1, DSG2, DSP, DST, DSTN, DTD1, DUT, DYNC1H1, DYNC1I2, DYNLL1, ECH1, ECI1, ECM1, ECM2, ECPAS, EDF1, EEF1A1, EEF1B2, EEF1D, EEF1G, EEF2, EEF2KMT, EFEMP1, EFHD2, EFNB1, EFTUD2, EGFR, EHD3, EIF2S1, EIF2S2, EIF2S3, EIF3A, EIF3B, EIF3CL, EIF3E, EIF3F, EIF3H, EIF3I, EIF3K, EIF3L, EIF3M, EIF4A1, EIF4A2, EIF4A3, EIF4B, EIF4E, EIF4EBP1, EIF4EBP2, EIF4G1, EIF4H, EIF5A, EIF5AL1, EIF6, ELAVL1, ELOB, EMILIN1, EMILIN3, EML2, EML4, ENAH, ENG, ENO1, ENO2, ENOPH1, ENPEP, ENPP2, ENSA, ENTPD5, ENTPD6, EPB41L2, EPDR1, EPHA4, EPHB4, EPHX1, EPRS1, EPS8, ERAP1, ERAP2, ERH, ERN1, ERN2, ERP29, ERP44, ERVMER34-1, ESAM, ESD, ETF1, ETFB, ETNPPL, EVPL, EWSR1, EXOSC4, EXT1, EXT2, EXTL2, EZR, F10, F11, F11R, F12, F13A1, F13B, F2, F5, F7, F9, FABP3, FABP5, FAH, FAM114A1, FAM120A, FAM20C, FAM234A, FAM3C, FAP, FARSA, FASN, FAT1, FAU, FBLN1, FBLN2, FBLN5, FBLN7, FBN1, FBP1, FBP2, FBXO3, FCGBP, FCGR2A, FCGR3A, FCGR3B, FCN2, FCN3, FCRL3, FCRL5, FDFT1, FDPS, FDX1, FDXR, FERMT2, FETUB, FGA, FGB, FGFBP2, FGFR1, FGFR4, FGFRL1, FGG, FGL2, FH, FHL1, FHL2, FKBP1A, FKBP3, FKBP4, FKBP5, FLG, FLG2, FLNA, FLNB, FLT4, FLYWCH2, FMOD, FN1, FNTA, FOLR2, FOLR3, FRMPD2, FRZB, FSCN1, FSD1, FST, FSTL1, FTH1, FTL, FTO, FUBP1, FUCA1, FUCA2, FUS, G3BP1, G3BP2, G6PD, GAA, GALE, GALM, GALNT1, GALNT18, GALNT2, GALNT7, GAMT, GANAB, GAPDH, GART, GAS6, GASK1A, GASK1B, GATM, GBE1, GBP1, GBP6, GC, GCLC, GDI1, GDI2, GET3, GFRA1, GFRA2, GFUS, GGCT, GGH, GHR, GIT1, GLA, GLG1, GLIPR2, GLO1, GLOD4, GLRX, GLRX3, GLUD1, GLUL, GM2A, GMFB, GMPPA, GNAI3, GNAT3, GNB1, GNB2, GNG12, GNG5, GNL1, GNPDA1, GNPTG, GNS, GOLGB1, GOLM1, GOT1, GOT1L1, GOT2, GP1BA, GP5, GPC1, GPC4, GPC5, GPC6, GPI, GPLD1, GPNMB, GPT, GPX3, GPX4, GRB14, GRHPR, GRN, GSDMA, GSDMD, GSN, GSR, GSS, GSTA1, GSTA2, GSTA4, GSTM1, GSTM2, GSTM3, GSTM4, GSTO1, GSTP1, GSTT2B, GTF2A1, GTF2I, GUCA2A, GYPA, H1-0, H1-1, H1-10, H1-2, H1-3, H1-5, H2AC11, H2AC20, H2AC21, H2AC25, H2AC4, H2AX, H2AZ2, H2BC11, H2BC18, H2BC21, H3-3A, H3-4, H3C1, H4C1, H6PD, HABP2, HACD3, HADH, HADHA, HAGH, HAPLN1, HARS1, HAS1, HBA1, HBB, HBD, HBG1, HCFC1, HDAC2, HDDC2, HDGF, HDGFL2, HDGFL3, HDHD2, HEBP2, HEG1, HELZ2, HEXA, HEXB, HGFAC, HID1, HIKESHI, HINT1, HK1, HLA-A, HLA-B, HLA-C, HLA-DRB1, HMCN1, HMGA1, HMGB1, HMGB2, HMGB3, HMGCS1, HMGN1, HMGN2, HMGN5, HMOX1, HNMT, HNRNPA0, HNRNPA1, HNRNPA2B1, HNRNPA3, HNRNPAB, HNRNPC, HNRNPD, HNRNPDL, HNRNPF, HNRNPH1, HNRNPH3, HNRNPK, HNRNPL, HNRNPM, HNRNPR, HNRNPU, HNRNPUL1, HNRNPUL2, HP, HP1BP3, HPD, HPN, HPR, HPRT1, HPX, HRG, HRNR, HS3ST1, HS6ST1, HSD17B1, HSP90AA1, HSP90AB1, HSP90B1, HSPA1B, HSPA1L, HSPA4, HSPA5, HSPA6, HSPA8, HSPB1, HSPD1, HSPE1, HSPG2, HSPH1, HTN1, HTRA1, HUWE1, HYAL1, HYDIN, HYOU1, IARS1, ICAM1, ICAM2, ICAM3, ICOSLG, IDH1, IDI1, IFI30, IFI35, IFT25, IGF1, IGF2, IGF2R, IGFALS, IGFBP1, IGFBP2, IGFBP3, IGFBP4, IGFBP5, IGFBP6, IGFBP7, IGK, IGLL1, IGLL5, IHH, IL13RA1, IL18BP, IL1R2, IL1RAP, IL33R, IL36G, IL6R, IL6ST, ILF2, ILF3, IMPA1, INHA, INHBA, INHBB, INHBC, INSL3, IPO5, IPO7, IQGAP1, ISG15, ISLR, ISOC1, ISYNA1, ITGA1, ITGA2, ITGA6, ITGB1, ITGB3, ITIH1, ITIH2, ITIH3, ITIH4, ITIH5, ITM2B, ITPA, IVL, JAG1, JCHAIN, JPT1, JUP, KARS1, KBTBD11, KCTD12, KCTD15, KDR, KHDRBS1, KHSRP, KIAA0753, KIF5A, KIT, KLK7, KLK8, KLKB1, KNG1, KPLCE, KPNB1, KPRP, KRAS, KRT1, KRT10, KRT13, KRT14, KRT16, KRT17, KRT18, KRT2, KRT3, KRT31, KRT33B, KRT34, KRT4, KRT5, KRT6A, KRT6B, KRT73, KRT75, KRT77, KRT78, KRT8, KRT80, KRT81, KRT82, KRT85, KRT86, KRT9, KSR2, KTN1, KYAT3, LACRT, LAMA1, LAMA2, LAMA3, LAMA4, LAMA5, LAMB1, LAMB2, LAMC1, LAMP1, LAMP2, LANCL1, LAP3, LARS1, LASP1, LBP, LCAT, LCE1F, LCE2B, LCMT1, LCN1, LCN2, LCP1, LCP2, LDHA, LDHB, LDLR, LECT2, LGALS1, LGALS3, LGALS3BP, LGALS7, LHPP, LILRA2, LILRA3, LILRB1, LILRB5, LIMA1, LIPA, LIPG, LIPT2, LMAN2, LMF2, LMNA, LMNB1, LMNB2, LOC102724971, LONRF3, LOX, LOXL2, LOXL3, LPA, LPL, LRATD1, LRBA, LRG1, LRIG1, LRP1, LRRC8B, LRRFIP1, LSAMP, LSM2, LSM3, LSM5, LSM6, LSM7, LSM8, LSR, LTA4H, LTBP1, LTBP2, LTBP4, LTF, LUC7L, LUM, LYPD3, LYPLA2, LYVE1, LYZ, LZIC, MACF1, MACROH2A1, MACROH2A2, MAGED2, MAGI1, MAGOH, MAGOHB, MAN1A1, MAN2A1, MAN2A2, MANBA, MANF, MAP1B, MAP2K1, MAP2K2, MAP3K3, MAP4, MAPK1, MAPK3, MAPK8IP2, MAPRE1, MARCKS, MARCKSL1, MASP1, MASP2, MAT2A, MAT2B, MATN2, MATR3, MB, MBL2, MCAM, MCM3, MDH1, MDH2, MDK, ME1, ME2, MEGF10, MEGF8, MEGF9, MEPE, MERTK, MET, METAP2, METTL24, MFAP2, MFAP4, MFGE8, MGP, MIF, MINPP1, MMP11, MMP16, MMP19, MMP2, MMRN1, MMRN2, MORC4, MOV10, MPI, MPO, MPST, MRC1, MRC2, MRPS34, MS4A14, MSLN, MSN, MST1, MT-CO2, MT1G, MT1X, MT3, MTAP, MTHFD1, MTPN, MTX2, MUC5B, MUCL1, MVB12B, MVD, MXRA8, MYDGF, MYH10, MYH11, MYH9, MYL12B, MYL6, MYL9, MYLK, MYO1B, MYOC, NAA10, NAA15, NACA, NAGA, NAGK, NAGLU, NAGPA, NANS, NAP1L1, NAP1L4, NARS1, NASP, NAXE, NBL1, NCAM1, NCAM2, NCBP1, NCKAP1, NCOA4, NDRG2, NECTIN1, NECTIN2, NEDD8, NEGR1, NEK9, NELL2, NEO1, NEURL1B, NFASC, NHERF1, NHLRC3, NID1, NID2, NIF3L1, NIPSNAP3A, NIT2, NME1, NME2, NME3, NMI, NOMO2, NONO, NOP56, NOTCH1, NOTCH2, NOTCH3, NPC2, NPEPPS, NPM1, NPTX2, NRCAM, NRDC, NRG2, NRP1, NRP2, NSFL1C, NSUN2, NT5C3B, NT5DC1, NTN4, NTRK2, NTRK3, NUCB1, NUCB2, NUCKS1, NUCLEOLIN, NUDC, NUDT2, NUDT21, NUDT5, NUDT9, NUMA1, NUTF2, OAF, OGN, OIT3, OLA1, OLFM1, OLFM2, OLFML1, OLFML2B, OLFML3, OMD, OR1M1, OR51V1, ORM1, ORM2, OSCAR, OSMR, OTC, OTUB1, P3H1, P4HB, PA2G4, PABPC1, PABPC3, PABPN1, PAFAH1B1, PAFAH1B2, PAFAH1B3, PAG1, PAICS, PAK2, PALLD, PALM, PAM, PAMR1, PAPLN, PAPPA, PARK7, PARP1, PATL1, PAWR, PCBD1, PCBP1, PCBP2, PCDH12, PCDH18, PCDH9, PCDHGC3, PCMT1, PCNA, PCNP, PCOLCE, PCSK9, PCYOX1, PDAP1, PDCD1LG2, PDCD4, PDCD5, PDCD6, PDCD6IP, PDE6C, PDGFC, PDGFRB, PDGFRL, PDIA3, PDIA4, PDIA6, PDLIM5, PDS5B, PEA15, PEAR1, PEBP1, PEBP4, PECAM1, PEPD, PERP, PFAS, PFDN2, PFDN4, PFDN5, PFKL, PFKM, PFKP, PFN1, PFN2, PGA4, PGAM1, PGD, PGK1, PGLS, PGLYRP1, PGLYRP2, PGM1, PGM2, PGM3, PGRMC1, PHACTR1, PHB1, PHB2, PHEX, PHF6, PHGDH, PHOX2B, PHPT1, PI16, PIGR, PIK3IP1, PIN4, PIP, PITHD1, PKM, PKP1, PLA2G15, PLA2G7, PLAA, PLAT, PLBD1, PLCH1, PLD3, PLD4, PLEC, PLEKHJ1, PLG, PLIN2, PLIN3, PLOD1, PLP1, PLS1, PLS3, PLSCR4, PLTP, PLXDC1, PLXDC2, PLXNA3, PLXNB1, PLXNB2, PMP2, PMPCA, PMVK, PNP, PODXL, POLR2H, PON1, PON3, POSTN, POTEI, POTEJ, PPA1, PPA2, PPAT, PPBP, PPIA, PPIB, PPIC, PPIH, PPL, PPM1G, PPP1CA, PPP1CB, PPP1R14A, PPP1R14B, PPP1R2, PPP1R7, PPP2CA, PPP2CB, PPP2R1A, PPP2R2A, PPP2R2B, PPP3CB, PRAP1, PRCP, PRDX1, PRDX2, PRDX3, PRDX4, PRDX5, PRDX6, PREP, PRG2, PRG3, PRG4, PRKACA, PRKAR1A, PRKAR2B, PRKCSH, PRKDC, PRMT1, PRMT5, PRNP, PROC, PROCR, PROS1, PROZ, PRPF19, PRPS1L1, PRPS2, PRR11, PRR4, PRRC2C, PRSS1, PRSS2, PRSS23, PRSS3, PRXL2A, PSAP, PSAPL1, PSIP1, PSMA1, PSMA2, PSMA3, PSMA4, PSMA5, PSMA6, PSMA7, PSMA8, PSMB1, PSMB10, PSMB2, PSMB3, PSMB4, PSMB5, PSMB6, PSMB7, PSMB8, PSMB9, PSMC1, PSMC2, PSMC3, PSMC6, PSMD1, PSMD10, PSMD11, PSMD12, PSMD13, PSMD14, PSMD2, PSMD3, PSMD4, PSMD5, PSMD6, PSMD7, PSMD8, PSME1, PSME2, PSMF1, PSRC1, PTBP1, PTGDS, PTGES3, PTGFRN, PTGR1, PTK7, PTMA, PTMS, PTN, PTPA, PTPN11, PTPN4, PTPRB, PTPRC, PTPRF, PTPRG, PTPRJ, PTPRK, PTPRM, PTPRS, PTPRZ1, PTRHD1, PTX3, PUDP, PURA, PURB, PVR, PXDN, PYCARD, PYGB, PYM1, PZP, QDPR, QSOX1, RAB10, RAB11B, RAB14, RAB18, RAB1A, RAB1B, RAB2B, RAB35, RAB5C, RAB6A, RAB6B, RAB7A, RABIF, RAC1, RACK1, RAD23A, RAD23B, RALY, RAN, RANBP1, RANBP3, RANGAP1, RAP1B, RAP1GDS1, RAP2A, RARRES2, RARS1, RBBP4, RBBP7, RBBP9, RBM25, RBM3, RBM8A, RBMX, RBP1, RBP4, RCC2, RCN1, RCN3, RDX, RECK, REEP6, REG1A, REG1B, REG3A, REXO2, RGN, RHOA, RHOC, RIPOR3, RNASE1, RNASE2, RNASE4, RNASE7, RNASET2, RNF213, RNF40, RNH1, RNMT, RNPEP, RO60, ROBO1, ROBO4, ROR1, RPA1, RPA2, RPA3, RPE, RPL10, RPL10A, RPL11, RPL12, RPL13, RPL13A, RPL14, RPL15, RPL17, RPL18, RPL18A, RPL19, RPL22, RPL23, RPL23A, RPL24, RPL26, RPL27, RPL27A, RPL28, RPL29, RPL3, RPL30, RPL32, RPL34, RPL35, RPL35A, RPL36A, RPL38, RPL4, RPL5, RPL6, RPL7, RPL7A, RPL8, RPL9, RPLP0, RPLP1, RPLP2, RPN2, RPS10, RPS11, RPS12, RPS13, RPS14, RPS15A, RPS16, RPS17, RPS18, RPS19, RPS2, RPS20, RPS21, RPS23, RPS25, RPS26, RPS27, RPS27A, RPS28, RPS3, RPS3A, RPS4X, RPS4Y2, RPS5, RPS6, RPS7, RPS8, RPS9, RPSA, RRBP1, RSU1, RTN4, RTN4RL2, RUNDC3A, RUVBL1, RUVBL2, S100A11, S100A13, S100A14, S100A16, S100A4, S100A6, S100A7, S100A7A, S100A8, S100A9, S100B, S100P, SAA1, SAA2, SAA4, SAE1, SAFB, SAFB2, SAP130, SAR1A, SARNP, SART3, SBSN, SCGB1A1, SCGB1D2, SCGB3A1, SCIN, SCRN1, SCUBE1, SDAD1, SDC1, SDC2, SDC4, SDF4, SDK2, SEC13, SECTM1, SELE, SELENBP1, SELENOP, SELL, SELP, SEMA3F, SEMA3G, SEMA4B, SEMA6D, SEMA7A, SEMG1, SEPHS1, SEPTIN10, SEPTIN11, SEPTIN7, SEPTIN9, SERBP1, SERPINA1, SERPINA10, SERPINA11, SERPINA12, SERPINA3, SERPINA4, SERPINA5, SERPINA6, SERPINA7, SERPINB1, SERPINB12, SERPINB3, SERPINB4, SERPINB6, SERPINB7, SERPINB8, SERPINC1, SERPIND1, SERPINE1, SERPINE2, SERPINF1, SERPINF2, SERPING1, SERPINH1, SET, SF1, SF3A1, SF3A2, SF3A3, SF3B1, SF3B2, SF3B3, SF3B6, SFN, SFPQ, SFRP1, SFRP4, SFTPB, SGCA, SGSM2, SH3BGRL, SH3BGRL3, SH3D19, SHANK1, SHBG, SHPK, SIGLEC14, SIGLEC16, SIRPA, SIRPB1, SKP1, SLC16A1, SLC25A3, SLC25A5, SLC27A5, SLC2A2, SLC35H1, SLC38A10, SLC3A2, SLC6A1, SLPI, SLURP1, SMARCC2, SMCO1, SMOC1, SMOC2, SMPDL3A, SMR3B, SMS, SND1, SNED1, SNRNP200, SNRPA, SNRPB, SNRPD2, SNRPD3, SNRPE, SNRPF, SNX1, SNX18, SOD1, SOD2, SOD3, SORBS2, SORD, SP100, SPARC, SPARCL1, SPATS2L, SPIN4, SPINK1, SPINK5, SPINT1, SPOCK3, SPON1, SPON2, SPP1, SPP2, SPRR2D, SPRR2F, SPRR3, SPRR5, SPRYD3, SPTA1, SPTAN1, SPTBN1, SPTBN4, SRI, SRM, SRP14, SRP9, SRPX, SRSF1, SRSF2, SRSF3, SRSF6, SRSF7, SSB, SSBP1, ST13, ST3GAL2, ST3GAL4, ST3GAL6, ST6GALNAC1, STC1, STC2, STIP1, STMN1, STMN2, STPG1, STRAP, SUB1, SULF2, SUMF2, SUMO1, SUMO2, SUMO3, SUN3, SUPT16H, SVEP1, SYNCRIP, TAB1, TAGLN, TAGLN2, TALDO1, TARS1, TAX1BP1, TAX1BP3, TBC1D2, TBCA, TBCB, TCEA1, TCEAL3, TCEAL4, TCEAL5, TCN1, TCOF1, TCP1, TCP11, TES, TF, TFG, TFPI, TFRC, TGFBI, TGFBR2, TGFBR3, TGM3, TGOLN2, THBS1, THBS2, THBS4, THOP1, THRAP3, THSD7A, THY1, TIE1, TIGD7, TIMP1, TIMP2, TINAGL1, TIPRL, TJP1, TK2, TKFC, TKT, TLL2, TLN1, TMA7, TMED10, TMEM132A, TMEM198, TMOD3, TMPO, TMPRSS13, TMSB10, TMSB4X, TNC, TNFRSF1A, TNFRSF1B, TNPO1, TNXB, TOLLIP, TOMM70, TOP1, TP53BP1, TP53I3, TPD52L2, TPI1, TPK1, TPM1, TPM2, TPM3, TPM4, TPP1, TPP2, TPR, TPT1, TREH, TRHDE, TRIM28, TSKU, TSN, TSNAX, TSPAN6, TSPAN7, TSSC4, TST, TSTD1, TTC38, TTR, TUBA1A, TUBA1B, TUBA1C, TUBA4B, TUBB, TUBB2A, TUBB3, TUBB4A, TUBB4B, TUBB6, TUFT1, TUSC3, TWF2, TWSG1, TXN, TXNDC12, TXNDC15, TXNDC17, TXNDC5, TXNL1, TXNRD1, TYMP, TYRO3, U2AF1L4, U2AF2, UBA1, UBA2, UBA3, UBA52, UBE2C, UBE2D1, UBE2D3, UBE2I, UBE2K, UBE2L3, UBE2L6, UBE2M, UBE2N, UBE2O, UBE2V1, UCHL1, UCHL3, UFC1, UFM1, UGP2, UMOD, UNC45A, UNC5C, UQCRC1, UROD, USO1, USP14, USP5, UVRAG, VAPA, VASN, VASP, VAT1, VBP1, VCAM1, VCAN, VCL, VCP, VCPIP1, VDAC1, VDAC2, VIM, VIT, VNN1, VPS29, VPS35, VSIG4, VTN, VWF, WARS1, WBP11, WDR1, WDR5, WDR72, WFDC12, WFDC2, WFIKKN2, WFS1, WNT5A, WRAP73, XIRP2, XPNPEP1, XPNPEP2, XPNPEP3, XPO1, XPO5, XPO7, XPOT, XRCC5, XRCC6, XTBD1, XYLT1, YAP1, YARS1, YBX1, YIPF3, YWHAB, YWHAE, YWHAG, YWHAH, YWHAQ, YWHAZ, ZFHX3, ZFP91, ZFR, ZG16B, ZMYND11, ZNF281, ZNF608, ZNF620, ZP3, ZRANB2, ZSWIM9
